Paper: PMC4147899
Gene lists read by software from the paper's tables and supplementary files (Rummagene). Names were converted to human gene symbols, whatever the organism studied; row order is not kept.

Column: btu446.pdf-2-TF
Genes (19): AR, CEBPA, CEBPB, CREB1, E2F1, EGR1, ESR1, ETS1, HIF1A, JUN, MYC, NR3C1, RELB, SOX2, SP1, STAT1, STAT3, TP53, TP63

Column: supp_btu446_Schacht_Supplementary_material_revised_final.pdf-0-TF
Caption: Supplementary Data
Genes (37): CEBPG, DMRT1, ELF1, ELK4, ESRRB, ETV6, FOXA1, GFI1, GLI3, GMNN, HCFC1, HIC1, HNF4G, HOXA13, HOXC6, MECOM, MESP1, MTA1, MXD1, NEUROD1, NFE2, NFYB, NR0B2, NR2C2, NR4A2, NR5A2, PAX2, PDX1, PITX2, PKNOX1, RXRB, SATB1, SIX1, SRY, STAT4, TFCP2, ZNF148

Column: supp_btu446_Schacht_Supplementary_material_revised_final.pdf-1-AHR
Caption: Supplementary Data
Genes (37): BATF, CDX1, DBP, EPAS1, FEV, FOXC1, FOXO4, GLI1, HHEX, IRF2, IRF5, KLF13, LHX2, MBD1, MEF2C, MSX1, MSX2, MTF2, MYBL2, NAB2, NFATC3, NFYC, NR1H2, NR2F6, ONECUT1, POU2AF1, POU2F3, PURA, SIM2, SIX4, SMAD2, TBX21, TFEB, TLX3, VAX2, ZBTB33, ZKSCAN3

Column: supp_btu446_Schacht_Supplementary_material_revised_final.pdf-2-BCL6
Caption: Supplementary Data
Genes (42): ASCL2, ATF2, ATF3, BHLHE40, CBFB, DACH1, E2F2, EGR3, EHF, ESRRG, ETV1, FOXL2, FOXP1, GABPB1, GATA3, GTF2I, HOXA9, KCNIP3, KLF6, LHX3, MTF1, NEUROG3, NFAT5, NFE2L1, NKX2-5, NKX3-1, NR1H3, NR1H4, NR1I3, OLIG2, PBX2, PHOX2A, POU1F1, POU3F4, POU4F2, RREB1, SMAD5, SOX9, SPDEF, ZEB2, ZNF217, ZNF350

Column: supp_btu446_Schacht_Supplementary_material_revised_final.pdf-3-RA
Caption: Supplementary Data
Genes (48): ARNT2, ASH2L, ATOH1, CHD8, CHUK, CITED2, CREB3, DMTF1, DNAJC2, E2F5, E2F8, EGR2, ELF4, ERF, FOXK1, HOXB9, HOXC8, JDP2, KLF11, KLF2, KMT2A, LDB1, LITAF, LMX1A, LMX1B, MEIS2, NHLH2, NKX6-1, NR1I2, NR2E1, NR3C2, NR4A1, NRL, PHF1, PTF1A, RFX1, RFX2, RORC, SATB2, SIX3, SMARCA5, SOX11, SOX17, SP4, TBX1, VDR, YAP1, YBX1

Column: supp_btu446_Schacht_Supplementary_material_revised_final.pdf-4-MZF1
Caption: Supplementary Data
Genes (34): ATF5, BARX2, BMAL2, CREB3L3, CTCF, DLX3, DLX5, ETV2, FOXE1, GTF2IRD1, IRF7, IRF9, KLF10, KLF3, MEF2D, MYF6, NCOA1, NCOA2, NFKB2, NPAS2, NR1D2, NRF1, PAX3, PML, PROX1, SOX4, SPIB, TBXT, TCF21, TFAP4, WDR5, YBX3, ZBTB7B, ZFHX3

Column: supp_btu446_Schacht_Supplementary_material_revised_final.pdf-5-MED1
Caption: Supplementary Data
Genes (48): ARX, BACH1, BCL3, CEBPD, ELK3, EN1, FOS, FOSB, FOXD3, FOXN1, ISL1, KLF9, LMO4, MYB, MYF5, NFYA, NR2F1, NR6A1, OLIG1, ONECUT2, PAX7, RARA, RBPJ, REL, REST, RFX5, RXRA, RXRG, SMAD3, SNAI1, SOX15, SOX5, SOX7, SP2, SP7, STAT2, STAT5B, TBX5, TCF12, TCF15, TCF3, TCF4, TFAP2D, TFAP2E, TP53, TWIST1, USF2, XBP1

Column: supp_btu446_Schacht_Supplementary_material_revised_final.pdf-6-PAX6
Caption: Supplementary Data
Genes (45): ASCL1, ATF1, ATF4, CEBPA, CUX1, E2F4, EGR1, ESR2, ETS1, ETV5, FLI1, GATA1, GATA2, GATA4, GATA5, GATA6, HES1, HMGA1, HOXA10, IKZF1, IRF8, JUN, KLF4, MBD2, MYOD1, NFIB, NFIC, NR3C1, PGR, POU2F1, PPARG, RELB, SMAD1, SMAD4, SOX2, STAT3, STAT6, TCF7L2, TFAP2B, TFE3, THRA, TP63, WT1, ZBTB16, ZEB1

Column: supp_btu446_Schacht_Supplementary_material_revised_final.pdf-7-RUNX1_TR_PS1
Caption: Supplementary Data
Genes (36): ARNT, CEBPB, CREB1, DDIT3, E2F1, EBF1, ERG, ETS2, FOXF1, FOXO1, GLI2, HIF1A, HSF4, KLF5, MEIS1, NFATC1, NFIA, NFKB1, NKX2-2, NOTCH1, NR1D1, POU2F2, POU3F1, PPARGC1A, RORA, RUNX1, RUNX2, RUNX3, SP1, SRF, STAT5A, TEAD4, TFAP2C, TP73, USF1, ZNF143

Column: supp_btu446_Schacht_Supplementary_material_revised_final.pdf-8-STAT1
Caption: Supplementary Data
Genes (44): AR, BHLHE41, BMAL1, CDX2, CLOCK, CTNNB1, DLX2, ELF3, ELF5, FOXA2, FOXA3, FOXO3, HEY2, HNF4A, HSF1, IRF1, IRF4, JUND, KLF15, LEF1, MAFB, MEF2A, MEN1, MYC, MYCN, NFATC2, NFATC4, NFE2L2, NFIL3, NR0B1, NR2F2, PAX5, PAX8, POU3F3, PPARA, RARG, SNAI2, SOX6, SP3, SPI1, TBX3, TCF7L1, TEAD1, TFAP2A

Column: supp_btu446_Schacht_Supplementary_material_revised_final.pdf-9-POU5F1
Caption: Supplementary Data
Genes (44): ATF6, CREM, E2F3, E2F7, EOMES, ESR1, ESRRA, ETV4, FOSL1, FOSL2, FOXC2, FOXM1, FOXP3, GABPA, HAND2, HEY1, HLF, HNF1A, HNF1B, HOXA5, HSF2, MAZ, MITF, MLXIPL, MYOG, NCOA3, NFIX, NKX2-1, NR5A1, OTX2, PBX1, PITX1, PPARD, SALL4, SREBF1, SREBF2, TBP, TCF7, TGIF1, THRB, TRPS1, YY1, ZBTB17, ZBTB7A

Column: supp_btu446_Schacht_Supplementary_material_revised_final.pdf-10-HOXD13
Caption: Supplementary Data
Genes (17): CEBPE, CRTC2, CTCFL, DRAP1, ELK1, IRF3, KLF1, MAF, NEUROG2, POU3F2, POU4F1, PRDM1, RELA, SOX10, TAL1, TBX2, ZNF202
